Paper: PMC4308640
Gene lists read by software from the paper's tables and supplementary files (Rummagene). Names were converted to human gene symbols, whatever the organism studied; row order is not kept.

Column: 10238_2013_Article_270.nxml--Serum
Caption: spleen weight, DAI scores, MPO activity, cytokines/chemokines and qPCR results (Fig. 6; Tables 2, **4**)  Concentrations (pg/ml) of cytokines/chemokines in serumCytokine/chemokineKCDSSIL-6IL-17TNF-αIL-5IL-4IL-12IL-2IL-IβIFN-γIL-10
Genes (7): IL5 IL2 CALCA IL10 IL4 IL17A IL6
